Gene lists read by software from the paper's tables and supplementary files (Rummagene). Names were converted to human gene symbols, whatever the organism studied; row order is not kept.

Genes (24): ADORA2A, CD244, CD27, CD48, CD70, CTLA4, HAVCR2, HHLA2, ICOS, IDO1, LAG3, LAPTM4B, LGALS9, PDCD1, TIGIT, TNFRSF14, TNFRSF18, TNFRSF25, TNFRSF9, TNFSF14, TNFSF15, TNFSF9, VSIR, VTCN1
Column: fphar-14-1118217.nxml--Unnamed_0
Caption: VTCN1, TNFSF15, CD276, and CD44, with statistical significance, whereas the rest were negatively correlated (**Table 1**)  Correlation between LAPTM4B and immune checkpoint genesCD276CD200R1CD44IDO2LAIR1TNFRSF4CD40CD40LGCD200BTLATMIGD2CD86CD160TNFSF18NRP1BTNL2CD28PDCD1LG2CD80CD274ICOSLGTNFRSF8KIR3DL1TNFSF4

Genes (24): BTLA, BTNL2, CD160, CD200, CD200R1, CD274, CD276, CD28, CD40, CD40LG, CD44, CD80, CD86, ICOSLG, IDO2, KIR3DL1, LAIR1, NRP1, PDCD1LG2, TMIGD2, TNFRSF4, TNFRSF8, TNFSF18, TNFSF4
Column: fphar-14-1118217.nxml--Unnamed_3

Paper: PMC10017457
